Paper: PMC2793088
Source: Rummagene, which extracts columns of genes from supplementary tables. Genes are given as human symbols even where the study used another organism, and not in the table's order.

Column: humu0030-0228.nxml--Gene
Caption: model the “best model” of the SNP (Table 1). The full version of Tables 1–**4**  SNPs From the Most Highly Ranked Pathways in Our Study*EPHA4ENSG00000-181882EPHA7-ROBO3NTN4HALHECA (HDC,HDCL, HHDC, dJ225E12.1)CNDP1PIK3R3NEDD4
Genes (8): ROBO3 PIK3R3 HAL CNDP1 NTN4 EPHA7 NEDD4 EPHA4
